Source: Rummagene, which extracts columns of genes from supplementary tables. Genes are given as human symbols even where the study used another organism, and not in the table's order.

Genes (9): ABAT, ACSL4, ALDH1A3, ALS2, CACHD1, CHD8, DYNLT5, H2BC5, POPDC3
Column: Table_4.XLSX-ASD-related_risk-Unnamed_1
Caption: by fold-change signs x –log10 [p-value]—were positively enriched for ASD-related gene sets (summarized in **Supplementary Tables S4**)  Click here for additional data file

Genes (9): ABCA10, ADSL, AK4, ANK3, ASB13, CYB561, DYRK1A, GADD45G, PLXND1
Column: Table_4.XLSX-ASD-related_risk-Unnamed_2
Caption: by fold-change signs x –log10 [p-value]—were positively enriched for ASD-related gene sets (summarized in **Supplementary Tables S4**)  Click here for additional data file

Genes (9): ACE, AFF2, ANK2, AP1S2, ARHGAP33, DTNA, GFRA2, LEPROT, RAB11FIP5
Column: Table_4.XLSX-ASD-related_risk-Unnamed_3
Caption: by fold-change signs x –log10 [p-value]—were positively enriched for ASD-related gene sets (summarized in **Supplementary Tables S4**)  Click here for additional data file

Genes (9): ACHE, ACTL6B, AGTR2, ARNT2, BAG3, CREBBP, ENO2, GRIN2B, ICAM2
Column: Table_4.XLSX-ASD-related_risk-Unnamed_4
Caption: by fold-change signs x –log10 [p-value]—were positively enriched for ASD-related gene sets (summarized in **Supplementary Tables S4**)  Click here for additional data file

Genes (9): ADA, AHI1, ATP1A3, ATP1B1, DSCAM, MSN, NFIA, STRBP, TSPOAP1
Column: Table_4.XLSX-ASD-related_risk-Unnamed_5
Caption: by fold-change signs x –log10 [p-value]—were positively enriched for ASD-related gene sets (summarized in **Supplementary Tables S4**)  Click here for additional data file

Genes (9): ADCY5, ALDH5A1, ATRX, CHD2, GNA13, MYCBP2, SFMBT2, SLC33A2, ZNF365
Column: Table_4.XLSX-ASD-related_risk-Unnamed_6
Caption: by fold-change signs x –log10 [p-value]—were positively enriched for ASD-related gene sets (summarized in **Supplementary Tables S4**)  Click here for additional data file

Genes (9): ADK, ALDH7A1, ARID1B, CADPS2, GYPC, PITPNC1, STX3, SYT13, TMEM132A
Column: Table_4.XLSX-ASD-related_risk-Unnamed_7
Caption: by fold-change signs x –log10 [p-value]—were positively enriched for ASD-related gene sets (summarized in **Supplementary Tables S4**)  Click here for additional data file

Genes (9): ADNP, ARHGEF6, ATP6V1C1, CABLES2, CACNA1G, CAMK2A, FGF2, KDM6B, SLC2A5
Column: Table_4.XLSX-ASD-related_risk-Unnamed_8
Caption: by fold-change signs x –log10 [p-value]—were positively enriched for ASD-related gene sets (summarized in **Supplementary Tables S4**)  Click here for additional data file

Genes (9): ADNP, ADORA2A, ARID1B, CAMK2B, FAM111A, HSPB1, RHBDD2, SH3GL2, VPS41
Column: Table_4.XLSX-ASD-related_risk-Unnamed_9
Caption: by fold-change signs x –log10 [p-value]—were positively enriched for ASD-related gene sets (summarized in **Supplementary Tables S4**)  Click here for additional data file

Genes (9): ADRB2, ARHGAP44, ARX, CAMSAP2, ESRRG, MED13L, SERPINB6, SSBP3, ZFP36L1
Column: Table_4.XLSX-ASD-related_risk-Unnamed_10
Caption: by fold-change signs x –log10 [p-value]—were positively enriched for ASD-related gene sets (summarized in **Supplementary Tables S4**)  Click here for additional data file

Genes (9): ADSL, ASMT, CDK13, COX7A1, GAS7, INPP4B, PTPRZ1, SCN2A, TSEN34
Column: Table_4.XLSX-ASD-related_risk-Unnamed_11
Caption: by fold-change signs x –log10 [p-value]—were positively enriched for ASD-related gene sets (summarized in **Supplementary Tables S4**)  Click here for additional data file

Genes (9): AFF2, ATP13A4, CDKN1B, EEF1A2, IER3, PIGQ, RPL14, TNNT2, WDFY3
Column: Table_4.XLSX-ASD-related_risk-Unnamed_12
Caption: by fold-change signs x –log10 [p-value]—were positively enriched for ASD-related gene sets (summarized in **Supplementary Tables S4**)  Click here for additional data file

Genes (9): AGAP1, ANKRD11, ATRX, CADPS, CD99, CELF4, DCTN1, KLF15, SYN1
Column: Table_4.XLSX-ASD-related_risk-Unnamed_13
Caption: by fold-change signs x –log10 [p-value]—were positively enriched for ASD-related gene sets (summarized in **Supplementary Tables S4**)  Click here for additional data file

Genes (9): AGBL4, AUTS2, CDKL5, CEP290, DIP2A, DLK2, GRAMD2B, KIF17, PLOD1
Column: Table_4.XLSX-ASD-related_risk-Unnamed_14
Caption: by fold-change signs x –log10 [p-value]—were positively enriched for ASD-related gene sets (summarized in **Supplementary Tables S4**)  Click here for additional data file

Genes (9): AGMO, AVPR1A, CHKB, CPLX2, DLGAP2, NCKAP1, NEK6, PDK4, SPAG9
Column: Table_4.XLSX-ASD-related_risk-Unnamed_15
Caption: by fold-change signs x –log10 [p-value]—were positively enriched for ASD-related gene sets (summarized in **Supplementary Tables S4**)  Click here for additional data file

Genes (9): AGTR2, BCL2, CELSR3, CHGA, CNOT3, MSI2, TNFRSF1A, TNRC6B, WDR54
Column: Table_4.XLSX-ASD-related_risk-Unnamed_16
Caption: by fold-change signs x –log10 [p-value]—were positively enriched for ASD-related gene sets (summarized in **Supplementary Tables S4**)  Click here for additional data file

Genes (9): AHDC1, BDNF, CTCF, F12, NFIX, PHF2, PLOD2, RHBDF2, STAMBPL1
Column: Table_4.XLSX-ASD-related_risk-Unnamed_17
Caption: by fold-change signs x –log10 [p-value]—were positively enriched for ASD-related gene sets (summarized in **Supplementary Tables S4**)  Click here for additional data file

Genes (9): AHI1, BRAF, CTNNB1, INA, P4HA1, PKD1, RALGPS1, TUBB2B, WAC
Column: Table_4.XLSX-ASD-related_risk-Unnamed_18
Caption: by fold-change signs x –log10 [p-value]—were positively enriched for ASD-related gene sets (summarized in **Supplementary Tables S4**)  Click here for additional data file

Genes (9): AKAP9, ANOS1, C4B, CIRBP, CTTNBP2, KDM5B, RHOBTB2, RPN2, SHROOM2
Column: Table_4.XLSX-ASD-related_risk-Unnamed_19
Caption: by fold-change signs x –log10 [p-value]—were positively enriched for ASD-related gene sets (summarized in **Supplementary Tables S4**)  Click here for additional data file

Genes (9): ALDH5A1, CACNA1C, CUX2, GLS2, HEATR5B, JADE1, PALLD, PLSCR4, POGZ
Column: Table_4.XLSX-ASD-related_risk-Unnamed_20
Caption: by fold-change signs x –log10 [p-value]—were positively enriched for ASD-related gene sets (summarized in **Supplementary Tables S4**)  Click here for additional data file

Genes (9): ALG6, CABP1, CACNA1E, CXCR3, RALGDS, STXBP1, TBL1X, TBR1, UBE3C
Column: Table_4.XLSX-ASD-related_risk-Unnamed_21
Caption: by fold-change signs x –log10 [p-value]—were positively enriched for ASD-related gene sets (summarized in **Supplementary Tables S4**)  Click here for additional data file

Genes (9): AMPD1, CACNA1F, CHSY3, CYP27A1, FOXP1, HSPB1, REV3L, STAMBPL1, TGM2
Column: Table_4.XLSX-ASD-related_risk-Unnamed_22
Caption: by fold-change signs x –log10 [p-value]—were positively enriched for ASD-related gene sets (summarized in **Supplementary Tables S4**)  Click here for additional data file

Genes (9): ADM, AMT, CADM1, CADPS2, DIAPH3, FLRT3, GIGYF1, NIBAN2, UQCRC1
Column: Table_4.XLSX-ASD-related_risk-Unnamed_23
Caption: by fold-change signs x –log10 [p-value]—were positively enriched for ASD-related gene sets (summarized in **Supplementary Tables S4**)  Click here for additional data file

Genes (9): ANK2, CASK, DISC1, KATNAL2, NEFH, NISCH, PNP, RGS7, TIMP1
Column: Table_4.XLSX-ASD-related_risk-Unnamed_24
Caption: by fold-change signs x –log10 [p-value]—were positively enriched for ASD-related gene sets (summarized in **Supplementary Tables S4**)  Click here for additional data file

Genes (9): ADNP, ANKRD11, CDH10, HSCB, IDS, KMT2E, METRN, PIAS2, THOC5
Column: Table_4.XLSX-ASD-related_risk-Unnamed_25
Caption: by fold-change signs x –log10 [p-value]—were positively enriched for ASD-related gene sets (summarized in **Supplementary Tables S4**)  Click here for additional data file

Genes (9): ADORA2A, ANXA1, CDH9, ECI2, FYN, NFKBIZ, PRPF19, RIMS1, SCN4B
Column: Table_4.XLSX-ASD-related_risk-Unnamed_26
Caption: by fold-change signs x –log10 [p-value]—were positively enriched for ASD-related gene sets (summarized in **Supplementary Tables S4**)  Click here for additional data file

Genes (9): ALDH5A1, APBA2, CDKL5, HIVEP2, NQO1, PTPN12, SEMA4F, SLC25A27, TCF7L2
Column: Table_4.XLSX-ASD-related_risk-Unnamed_27
Caption: by fold-change signs x –log10 [p-value]—were positively enriched for ASD-related gene sets (summarized in **Supplementary Tables S4**)  Click here for additional data file

Genes (9): ALG6, APH1A, ASH1L, BST2, CEP290, FAM81A, PDS5B, SLC15A3, SYT7
Column: Table_4.XLSX-ASD-related_risk-Unnamed_28
Caption: by fold-change signs x –log10 [p-value]—were positively enriched for ASD-related gene sets (summarized in **Supplementary Tables S4**)  Click here for additional data file

Genes (9): AR, ARHGEF9, CHD7, CSRP2, DOT1L, INPPL1, LARS2, NEFH, PAK1
Column: Table_4.XLSX-ASD-related_risk-Unnamed_29
Caption: by fold-change signs x –log10 [p-value]—were positively enriched for ASD-related gene sets (summarized in **Supplementary Tables S4**)  Click here for additional data file

Genes (8): ARID1B, ATP6V1A, CHRNA4, CXCL16, EXTL3, SLC66A2, SPEN, TM4SF1
Column: Table_4.XLSX-ASD-related_risk-Unnamed_30
Caption: by fold-change signs x –log10 [p-value]—were positively enriched for ASD-related gene sets (summarized in **Supplementary Tables S4**)  Click here for additional data file

Genes (9): AKAP9, ARNT2, CHRNB2, DLG4, H2BC21, PRKCE, SERP1, SLC6A15, SRCIN1
Column: Table_4.XLSX-ASD-related_risk-Unnamed_31
Caption: by fold-change signs x –log10 [p-value]—were positively enriched for ASD-related gene sets (summarized in **Supplementary Tables S4**)  Click here for additional data file

Genes (9): ARX, ATP1A2, BCAN, CNTNAP2, DIP2C, DMPK, STAC2, TMEM216, TPRG1L
Column: Table_4.XLSX-ASD-related_risk-Unnamed_32
Caption: by fold-change signs x –log10 [p-value]—were positively enriched for ASD-related gene sets (summarized in **Supplementary Tables S4**)  Click here for additional data file

Genes (9): ANXA5, ASH1L, ATP13A2, CACHD1, COMT, DUSP22, ETS2, GPRIN1, PHLDB1
Column: Table_4.XLSX-ASD-related_risk-Unnamed_33
Caption: by fold-change signs x –log10 [p-value]—were positively enriched for ASD-related gene sets (summarized in **Supplementary Tables S4**)  Click here for additional data file

Genes (9): ASMT, BBS7, CREBBP, EEF1A2, KCNN3, MBD5, NCDN, NEUROD6, VAMP8
Column: Table_4.XLSX-ASD-related_risk-Unnamed_34
Caption: by fold-change signs x –log10 [p-value]—were positively enriched for ASD-related gene sets (summarized in **Supplementary Tables S4**)  Click here for additional data file

Genes (9): ASTN2, AVPR1A, CAMSAP3, CYFIP1, MED13, NRXN3, SDF2L1, SLC6A17, VAMP5
Column: Table_4.XLSX-ASD-related_risk-Unnamed_35
Caption: by fold-change signs x –log10 [p-value]—were positively enriched for ASD-related gene sets (summarized in **Supplementary Tables S4**)  Click here for additional data file

Genes (9): ASXL3, ATP2B2, CNTN4, DBH, GRAMD1B, NBEA, RHPN2, SLC29A1, TMEM150A
Column: Table_4.XLSX-ASD-related_risk-Unnamed_36
Caption: by fold-change signs x –log10 [p-value]—were positively enriched for ASD-related gene sets (summarized in **Supplementary Tables S4**)  Click here for additional data file

Genes (9): ATP10A, CNTN5, DCX, GPX3, ITGAV, LZTFL1, PHF20, PLXDC2, UBAP2L
Column: Table_4.XLSX-ASD-related_risk-Unnamed_37
Caption: by fold-change signs x –log10 [p-value]—were positively enriched for ASD-related gene sets (summarized in **Supplementary Tables S4**)  Click here for additional data file

Genes (9): ANK1, ATP1A3, CAP2, CLIC1, CNTN6, DHCR7, GAD2, PPFIA1, UBR5
Column: Table_4.XLSX-ASD-related_risk-Unnamed_38
Caption: by fold-change signs x –log10 [p-value]—were positively enriched for ASD-related gene sets (summarized in **Supplementary Tables S4**)  Click here for additional data file

Genes (9): ABCA5, ATP2B2, CSMD1, DISC1, ELF1, H1-2, LRRC7, MYH10, STXBP1
Column: Table_4.XLSX-ASD-related_risk-Unnamed_39
Caption: by fold-change signs x –log10 [p-value]—were positively enriched for ASD-related gene sets (summarized in **Supplementary Tables S4**)  Click here for additional data file

Genes (9): ATP6V0A1, ATRX, CYP11B1, DMD, FAM81A, SERTAD4, SLC9A9, STOM, SYNGAP1
Column: Table_4.XLSX-ASD-related_risk-Unnamed_40
Caption: by fold-change signs x –log10 [p-value]—were positively enriched for ASD-related gene sets (summarized in **Supplementary Tables S4**)  Click here for additional data file

Genes (9): ABCA1, AUTS2, DHX30, DMPK, NECAP2, SLC29A1, TRIO, TRIP12, UCHL5
Column: Table_4.XLSX-ASD-related_risk-Unnamed_41
Caption: by fold-change signs x –log10 [p-value]—were positively enriched for ASD-related gene sets (summarized in **Supplementary Tables S4**)  Click here for additional data file

Genes (9): AHDC1, ATP1A1, AVPR1A, CLEC16A, DEPP1, DIXDC1, DNAH5, PPP2R5D, WLS
Column: Table_4.XLSX-ASD-related_risk-Unnamed_42
Caption: by fold-change signs x –log10 [p-value]—were positively enriched for ASD-related gene sets (summarized in **Supplementary Tables S4**)  Click here for additional data file

Genes (9): ABCB9, BCKDK, CIC, CKMT1A, CPNE3, DRD3, DYRK1A, PHF11, RIPOR1
Column: Table_4.XLSX-ASD-related_risk-Unnamed_43
Caption: by fold-change signs x –log10 [p-value]—were positively enriched for ASD-related gene sets (summarized in **Supplementary Tables S4**)  Click here for additional data file

Genes (9): ADSL, BCL11A, CTNNB1, DRD4, GBP2, JADE1, PRCP, PRRT3, RTN4R
Column: Table_4.XLSX-ASD-related_risk-Unnamed_44
Caption: by fold-change signs x –log10 [p-value]—were positively enriched for ASD-related gene sets (summarized in **Supplementary Tables S4**)  Click here for additional data file

Genes (9): AHI1, BRAF, CPNE4, DST, EHMT1, FBLN2, INPP4A, SOX9, VAMP1
Column: Table_4.XLSX-ASD-related_risk-Unnamed_45
Caption: by fold-change signs x –log10 [p-value]—were positively enriched for ASD-related gene sets (summarized in **Supplementary Tables S4**)  Click here for additional data file

Genes (9): ARHGAP32, ARMCX5, BLTP2, BNIP2, BRCA2, DNAJB1, EIF4E, HSPA12A, MYO16
Column: Table_4.XLSX-ASD-related_risk-Unnamed_46
Caption: by fold-change signs x –log10 [p-value]—were positively enriched for ASD-related gene sets (summarized in **Supplementary Tables S4**)  Click here for additional data file

Genes (9): ASMT, CXCL16, EN2, FBXW7, KIF21A, LYN, PREX2, TESC, TSPOAP1
Column: Table_4.XLSX-ASD-related_risk-Unnamed_47
Caption: by fold-change signs x –log10 [p-value]—were positively enriched for ASD-related gene sets (summarized in **Supplementary Tables S4**)  Click here for additional data file

Genes (9): ARAP2, ASTN2, CDC42EP4, CEBPD, CHRM1, EMSY, FBXO33, KLHDC3, NF1
Column: Table_4.XLSX-ASD-related_risk-Unnamed_48
Caption: by fold-change signs x –log10 [p-value]—were positively enriched for ASD-related gene sets (summarized in **Supplementary Tables S4**)  Click here for additional data file

Genes (9): BCKDK, CACNA2D3, CDKN1A, FEZF1, GPR162, IFITM2, MAP4, SPAG9, TERB2
Column: Table_4.XLSX-ASD-related_risk-Unnamed_49
Caption: by fold-change signs x –log10 [p-value]—were positively enriched for ASD-related gene sets (summarized in **Supplementary Tables S4**)  Click here for additional data file

Genes (9): CACNA1H, DIPK2A, DNM1, FEZF2, GPRASP2, IFITM1, SPTBN1, TNPO1, VPS13D
Column: Table_4.XLSX-ASD-related_risk-Unnamed_50
Caption: by fold-change signs x –log10 [p-value]—were positively enriched for ASD-related gene sets (summarized in **Supplementary Tables S4**)  Click here for additional data file

Genes (9): ANGPTL4, APOC1, C4B, CADM1, CERS6, FAM120A, FGD1, TANC2, VGF
Column: Table_4.XLSX-ASD-related_risk-Unnamed_51
Caption: by fold-change signs x –log10 [p-value]—were positively enriched for ASD-related gene sets (summarized in **Supplementary Tables S4**)  Click here for additional data file

Genes (9): ABLIM2, ACOT7, ANXA2, CA6, CAMTA1, FHIT, HSPA1A, R3HDM1, ZC3H4
Column: Table_4.XLSX-ASD-related_risk-Unnamed_52
Caption: by fold-change signs x –log10 [p-value]—were positively enriched for ASD-related gene sets (summarized in **Supplementary Tables S4**)  Click here for additional data file

Genes (9): ADPRHL1, APBB1, ARID1B, CACNA1C, CD38, CFLAR, EXOG, FMR1, GLS
Column: Table_4.XLSX-ASD-related_risk-Unnamed_53
Caption: by fold-change signs x –log10 [p-value]—were positively enriched for ASD-related gene sets (summarized in **Supplementary Tables S4**)  Click here for additional data file

Genes (9): ARVCF, CACNA1D, CDKL5, FOXG1, IFITM3, KCNS1, RAB37, SERTAD1, SLC4A8
Column: Table_4.XLSX-ASD-related_risk-Unnamed_54
Caption: by fold-change signs x –log10 [p-value]—were positively enriched for ASD-related gene sets (summarized in **Supplementary Tables S4**)  Click here for additional data file

Genes (9): ATP1A1, CACNA1E, EMP1, EXT1, FGF9, FHIP1B, FOXP1, IL18BP, USP5
Column: Table_4.XLSX-ASD-related_risk-Unnamed_55
Caption: by fold-change signs x –log10 [p-value]—were positively enriched for ASD-related gene sets (summarized in **Supplementary Tables S4**)  Click here for additional data file

Genes (9): ADCY5, ADCYAP1, ALDH4A1, ATP1B1, CACNA1F, FOXP2, KIF1B, MCL1, STEAP2
Column: Table_4.XLSX-ASD-related_risk-Unnamed_56
Caption: by fold-change signs x –log10 [p-value]—were positively enriched for ASD-related gene sets (summarized in **Supplementary Tables S4**)  Click here for additional data file

Genes (9): ADGRB1, AFF2, ATP9A, CACNA1G, EMX2, FTSJ1, JUN, RCAN2, SVOP
Column: Table_4.XLSX-ASD-related_risk-Unnamed_57
Caption: by fold-change signs x –log10 [p-value]—were positively enriched for ASD-related gene sets (summarized in **Supplementary Tables S4**)  Click here for additional data file

Genes (9): ANTXR1, CACNA1H, CARHSP1, CDC42BPB, CREBBP, CYFIP2, GABRA4, LPCAT4, NAA80
Column: Table_4.XLSX-ASD-related_risk-Unnamed_58
Caption: by fold-change signs x –log10 [p-value]—were positively enriched for ASD-related gene sets (summarized in **Supplementary Tables S4**)  Click here for additional data file

Genes (9): CACNA1I, CTNNA3, DSCAML1, GABRA5, PAK1, PUM2, SAP30L, SEMA3A, SOX4
Column: Table_4.XLSX-ASD-related_risk-Unnamed_59
Caption: by fold-change signs x –log10 [p-value]—were positively enriched for ASD-related gene sets (summarized in **Supplementary Tables S4**)  Click here for additional data file

Genes (9): BAIAP2L2, CACNA2D3, DDX53, FAM91A1, GABRB1, NHERF1, PIN1, S100A10, ZFR
Column: Table_4.XLSX-ASD-related_risk-Unnamed_60
Caption: by fold-change signs x –log10 [p-value]—were positively enriched for ASD-related gene sets (summarized in **Supplementary Tables S4**)  Click here for additional data file

Genes (9): CACNB2, DEPDC5, GABRB3, GGA3, GNS, HIVEP3, IGFBP7, NAP1L5, RC3H2
Column: Table_4.XLSX-ASD-related_risk-Unnamed_61
Caption: by fold-change signs x –log10 [p-value]—were positively enriched for ASD-related gene sets (summarized in **Supplementary Tables S4**)  Click here for additional data file

Genes (9): CADM1, DYNC1H1, GABRG3, LMTK3, MYOZ3, RASGRF1, STAT4, TAGLN2, XAF1
Column: Table_4.XLSX-ASD-related_risk-Unnamed_62
Caption: by fold-change signs x –log10 [p-value]—were positively enriched for ASD-related gene sets (summarized in **Supplementary Tables S4**)  Click here for additional data file

Genes (9): CADPS2, CDK17, EBF3, GAD1, NBPF20, NRXN1, PNKD, RAB6B, TRIM47
Column: Table_4.XLSX-ASD-related_risk-Unnamed_63
Caption: by fold-change signs x –log10 [p-value]—were positively enriched for ASD-related gene sets (summarized in **Supplementary Tables S4**)  Click here for additional data file

Genes (9): ACOX1, CAMK4, EP300, GAMT, KYAT3, PINK1, PSD, SSX2IP, YBX1
Column: Table_4.XLSX-ASD-related_risk-Unnamed_64
Caption: by fold-change signs x –log10 [p-value]—were positively enriched for ASD-related gene sets (summarized in **Supplementary Tables S4**)  Click here for additional data file

Genes (9): CAPN12, FABP3, GABRD, GNG5, GRIA3, PTTG1IP, RELL2, SHANK2, WNK1
Column: Table_4.XLSX-ASD-related_risk-Unnamed_65
Caption: by fold-change signs x –log10 [p-value]—were positively enriched for ASD-related gene sets (summarized in **Supplementary Tables S4**)  Click here for additional data file

Genes (9): ARMC8, CAPRIN1, FABP5, GRIK2, HPS6, IGFBP5, RIMBP2, SNRPG, TNRC18
Column: Table_4.XLSX-ASD-related_risk-Unnamed_66
Caption: by fold-change signs x –log10 [p-value]—were positively enriched for ASD-related gene sets (summarized in **Supplementary Tables S4**)  Click here for additional data file

Genes (9): FABP7, GOLM2, GRIN3B, NBPF10, NCKAP1, NME5, SLC39A10, SLC44A2, TRPM3
Column: Table_4.XLSX-ASD-related_risk-Unnamed_67
Caption: by fold-change signs x –log10 [p-value]—were positively enriched for ASD-related gene sets (summarized in **Supplementary Tables S4**)  Click here for additional data file

Genes (9): AFF4, ARRDC4, CC2D1A, GRPR, RHBDF2, STAT4, TNK2, UBE2O, UBR3
Column: Table_4.XLSX-ASD-related_risk-Unnamed_68
Caption: by fold-change signs x –log10 [p-value]—were positively enriched for ASD-related gene sets (summarized in **Supplementary Tables S4**)  Click here for additional data file

Genes (9): AGBL4, ATRNL1, BICDL1, C1QTNF1, DNMT3A, GSTM1, KIF17, MON2, VAMP8
Column: Table_4.XLSX-ASD-related_risk-Unnamed_69
Caption: by fold-change signs x –log10 [p-value]—were positively enriched for ASD-related gene sets (summarized in **Supplementary Tables S4**)  Click here for additional data file

Genes (9): ANKRD11, CAMK2B, CCDC88C, ELMO2, GBP2, HLA-DRB1, RGS2, SLC25A12, SRCAP
Column: Table_4.XLSX-ASD-related_risk-Unnamed_70
Caption: by fold-change signs x –log10 [p-value]—were positively enriched for ASD-related gene sets (summarized in **Supplementary Tables S4**)  Click here for additional data file

Genes (9): BRCA2, CCDC91, EPN1, GPS2, HOXA1, KMT5B, NCALD, PSMB8, RPS15A
Column: Table_4.XLSX-ASD-related_risk-Unnamed_71
Caption: by fold-change signs x –log10 [p-value]—were positively enriched for ASD-related gene sets (summarized in **Supplementary Tables S4**)  Click here for additional data file

Genes (9): BRD4, CCDC50, CCT4, HIPK2, HRAS, NEURL4, PHF3, TAP1, TOX
Column: Table_4.XLSX-ASD-related_risk-Unnamed_72
Caption: by fold-change signs x –log10 [p-value]—were positively enriched for ASD-related gene sets (summarized in **Supplementary Tables S4**)  Click here for additional data file

Genes (9): AP3D1, BAG3, BST1, CAND2, CDC42BPB, EYA2, IGF2, SETD2, SHD
Column: Table_4.XLSX-ASD-related_risk-Unnamed_73
Caption: by fold-change signs x –log10 [p-value]—were positively enriched for ASD-related gene sets (summarized in **Supplementary Tables S4**)  Click here for additional data file

Genes (9): BRCA1, BTAF1, CDH10, IL1RAPL1, IPO5, ME3, MKNK2, NDFIP1, TGFBR3
Column: Table_4.XLSX-ASD-related_risk-Unnamed_74
Caption: by fold-change signs x –log10 [p-value]—were positively enriched for ASD-related gene sets (summarized in **Supplementary Tables S4**)  Click here for additional data file

Genes (9): ACAA2, ADGRG1, C12orf57, CBLN2, CDH22, CHD1, IMMP2L, IQSEC1, SPEN
Column: Table_4.XLSX-ASD-related_risk-Unnamed_75
Caption: by fold-change signs x –log10 [p-value]—were positively enriched for ASD-related gene sets (summarized in **Supplementary Tables S4**)  Click here for additional data file

Genes (9): CACNA1A, CDH8, DIP2B, EXTL2, HMG20B, IQSEC2, KAT6A, MRPS2, NDRG2
Column: Table_4.XLSX-ASD-related_risk-Unnamed_76
Caption: by fold-change signs x –log10 [p-value]—were positively enriched for ASD-related gene sets (summarized in **Supplementary Tables S4**)  Click here for additional data file

Genes (9): CACNA1C, CDH9, FBXL15, FTL, GABRG2, ITGB3, MSL2, NGEF, SLC16A3
Column: Table_4.XLSX-ASD-related_risk-Unnamed_77
Caption: by fold-change signs x –log10 [p-value]—were positively enriched for ASD-related gene sets (summarized in **Supplementary Tables S4**)  Click here for additional data file

Genes (9): ATG2B, BAZ2B, CC2D1A, CCNG1, CDKL5, KCND2, NUDCD3, SCN1B, VHL
Column: Table_4.XLSX-ASD-related_risk-Unnamed_78
Caption: by fold-change signs x –log10 [p-value]—were positively enriched for ASD-related gene sets (summarized in **Supplementary Tables S4**)  Click here for additional data file

Genes (9): ARFGEF1, BRWD1, CDH11, CEP41, CPLX1, DFFA, KCNMA1, NPTX1, SLC16A3
Column: Table_4.XLSX-ASD-related_risk-Unnamed_79
Caption: by fold-change signs x –log10 [p-value]—were positively enriched for ASD-related gene sets (summarized in **Supplementary Tables S4**)  Click here for additional data file

Genes (9): CACNB1, CBX4, CD14, CGNL1, CMIP, DIRAS1, EPHB6, KDM5C, NFE2L2
Column: Table_4.XLSX-ASD-related_risk-Unnamed_80
Caption: by fold-change signs x –log10 [p-value]—were positively enriched for ASD-related gene sets (summarized in **Supplementary Tables S4**)  Click here for additional data file

Genes (9): ANXA2, BLTP2, CHD2, CYFIP1, KAT2B, PTTG1IP, SLC39A3, TARBP1, TRO
Column: Table_4.XLSX-ASD-related_risk-Unnamed_81
Caption: by fold-change signs x –log10 [p-value]—were positively enriched for ASD-related gene sets (summarized in **Supplementary Tables S4**)  Click here for additional data file

Genes (9): BAIAP2, CHD7, DEAF1, DYNLT1, EHD4, KRAS, MPHOSPH8, SYT1, TUBGCP5
Column: Table_4.XLSX-ASD-related_risk-Unnamed_82
Caption: by fold-change signs x –log10 [p-value]—were positively enriched for ASD-related gene sets (summarized in **Supplementary Tables S4**)  Click here for additional data file

Genes (9): CHD8, CLCN6, DMD, DPYSL3, L1CAM, NAV3, NMNAT2, PARP4, PHF21A
Column: Table_4.XLSX-ASD-related_risk-Unnamed_83
Caption: by fold-change signs x –log10 [p-value]—were positively enriched for ASD-related gene sets (summarized in **Supplementary Tables S4**)  Click here for additional data file

Paper: PMC9978779 (part 1 of 5)
